Paper: PMC11628731
Source: Rummagene, which extracts columns of genes from supplementary tables. Genes are given as human symbols even where the study used another organism, and not in the table's order.

Column: CPR-57-e13710-s001.pdf-0-Gene2
Genes (9): TPI1, TUBB, ACTB, H2AZ1, PSMA2, PPIA, CFL1, STMN1, TUBA1B

Column: CPR-57-e13710-s001.pdf-1-Unnamed_3
Genes (16): NEDD4, RAN, ANXA5, PSMA7, MYL6, HMGB1, SLC25A5, RPL7, ENO1, TMEM212, SNRPG, YBX1, ANXA2, CENPF, SNRPD2, CCT5
